Paper: PMC10881830
Gene lists read by software from the paper's tables and supplementary files (Rummagene). Names were converted to human gene symbols, whatever the organism studied; row order is not kept.

Column: DataSheet1.pdf-2-Antibody
Genes (8): CD14, CD34, CD44, ITGB1, NT5E, PCNA, PTPRC, THY1

Column: DataSheet1.pdf-3-NANOG
Genes (14): ARG1, ASL, ASS1, CPS1, CYP1A1, CYP3A4, CYP7A1, F11, F8, GAPDH, KLF4, KRT8, OTC, SOX2

Column: DataSheet1.pdf-8-Symbol
Genes (5): FOXA2, SOX17, UGT1A1, UGT1A3, UGT1A4

Column: DataSheet1.pdf-9-KRT8
Genes (15): AFP, ALB, CEBPA, CEBPB, CYP1A1, CYP1A2, CYP1B1, CYP2B6, HNF1A, HNF1B, HNF4A, KRT18, KRT19, PAH, SERPINA1

Column: DataSheet1.pdf-10-CYP2C9
Genes (13): ACTB, ARG1, ASL, ASS1, B2M, CPS1, CYP3A4, CYP3A7, CYP7A1, GAPDH, GUSB, HPRT1, OTC

Column: DataSheet1.pdf-12-Symbol
Genes (16): AFP, ALB, CEBPA, CEBPB, FOXA2, HNF1A, HNF1B, HNF4A, KRT18, KRT19, KRT8, SERPINA1, SOX17, UGT1A1, UGT1A3, UGT1A4

Column: DataSheet1.pdf-13-PAH
Genes (14): ACTB, ARG1, ASL, ASS1, CPS1, CYP1A1, CYP1A2, CYP1B1, CYP2B6, CYP2C9, CYP3A4, CYP3A7, CYP7A1, OTC
